Paper: PMC11634757
Gene lists read by software from the paper's tables and supplementary files (Rummagene). Names were converted to human gene symbols, whatever the organism studied; row order is not kept.

Column: Table1.xlsx-Sheet2-Table_S2_322_significant_upregulation_lactylation-related_genes
Genes (309): AARS2, ABCG8, ACAD9, ACADM, ACAT1, ACAT2, ADAMTS13, AGK, AIFM1, AKR1D1, ALDH4A1, ALDH6A1, ALDOA, ATAD3A, ATPAF2, B3GALNT2, B4GAT1, BCS1L, C1QBP, CA5A, CALR, CARS2, CAV3, CBLIF, CD46, CDAN1, CFH, CFI, CHCHD10, CHEK2, CLPB, COA8, COG8, COL4A1, COQ2, COQ4, COQ8A, COQ9, COX10, COX14, COX15, COX16, COX20, COX4I1, COX5A, COX6A2, COX6B1, COX8A, COXFA4, CPT2, CRPPA, CYC1, CYP27A1, DAG1, DARS2, DGUOK, DLD, DNAJC19, DNM1L, DTYMK, EARS2, ECHS1, FARS2, FASTKD2, FBXL4, FDX2, FKRP, FKTN, FLI1, FOXRED1, GAA, GATA1, GATA2, GFM1, GFM2, GOT2, GTPBP3, GYS2, HBB, HIBCH, HLA-DRB1, HMGCL, HMGCS2, HMOX1, HPDL, HS6ST2, HSD17B10, HTRA2, IFT56, INPP5K, IRAK1, ISCA1, ISCU, JAK2, KARS1, KCNN4, KIF23, KLF1, KY, LARGE1, LDHA, LDHAL6A, LDHAL6B, LDHB, LDHD, LETM1, LIAS, LIPA, LIPT1, LIPT2, LONP1, LPIN1, LRPPRC, LYRM4, LYRM7, LYST, MDH2, MECP2, MECR, MICOS13, MIPEP, MLIP, MPC1, MPL, MPV17, MRPL12, MRPL3, MRPL44, MRPS14, MRPS16, MRPS2, MRPS22, MRPS28, MRPS34, MRPS7, MT-ATP6, MT-CO1, MT-CO2, MT-ND1, MT-ND2, MT-ND3, MT-ND4, MT-ND5, MT-ND6, MTFMT, MTHFD1, MTO1, MTRFR, MVK, MYC, NARS2, NAXD, NAXE, NDUFA1, NDUFA10, NDUFA11, NDUFA12, NDUFA13, NDUFA2, NDUFA6, NDUFA8, NDUFA9, NDUFAF1, NDUFAF2, NDUFAF3, NDUFAF4, NDUFAF5, NDUFAF6, NDUFAF8, NDUFB10, NDUFB11, NDUFB3, NDUFB7, NDUFB8, NDUFB9, NDUFC2, NDUFS1, NDUFS2, NDUFS3, NDUFS4, NDUFS6, NDUFS7, NDUFS8, NDUFV1, NDUFV2, NFS1, NFU1, NGLY1, NSUN2, NSUN3, NUBPL, OCRL, OGDH, PC, PDHA1, PDHX, PDP1, PDSS1, PDSS2, PET100, PET117, PHKG2, PIEZO1, PIGA, PIK3CG, PITRM1, PLA2G6, PLEC, PLPBP, PMPCB, PNPLA2, PNPLA8, PNPO, PNPT1, POLG, POLG2, POLRMT, POMGNT1, POMGNT2, POMK, POMT1, POMT2, PPCS, PRORP, PUS1, PYGL, RARS1, RARS2, RB1, RHAG, RHCE, RHD, RMND1, RNASEH1, RPS14, RRM2B, RXYLT1, SCO1, SCO2, SDHA, SDHB, SERAC1, SFXN4, SIL1, SLC13A3, SLC16A1, SLC16A3, SLC16A7, SLC16A8, SLC19A1, SLC19A3, SLC25A10, SLC25A12, SLC25A13, SLC25A19, SLC25A26, SLC25A3, SLC25A4, SLC25A42, SLC2A1, SLC39A8, SLC4A1, SLC5A12, SLC5A8, SLC7A7, SOD1, SPP1, SQOR, STAT2, STAT4, SUCLG1, SURF1, SYNJ1, TACO1, TANGO2, TARS2, TCIRG1, TET2, TIMM22, TIMM50, TIMMDC1, TK2, TMEM126B, TMEM70, TP53, TPK1, TRAPPC12, TRMT10C, TRMT5, TRMU, TSFM, TUFM, TWNK, TXN2, UPB1, UQCC2, UQCC3, UQCRB, UQCRC2, UQCRH, UQCRQ, USB1, VARS2, VPS13A, WARS2, XK, YARS1, YARS2, ZNFX1
